Paper: PMC6986711
Gene lists read by software from the paper's tables and supplementary files (Rummagene). Names were converted to human gene symbols, whatever the organism studied; row order is not kept.

Column: pone.0228134.s001.xlsx-Hoja1-Unnamed_4
Caption: (XLSX)  Click here for additional data file
Genes (56): GDI1 DPYSL2 PGM1 STIP1 CRMP1 DDAH1 ENO2 MAP1A TKT ACAT1 DBI ALDH9A1 HSP90AA1 CRYZ GAPDH ALDH7A1 HSPA9 MBP UCHL1 ENO3 ENO1 TF DPYSL3 HSPA4 LGALS1 VCAN HSPA2 GDI2 ABAT SOD1 GOT2 HAPLN2 ARSB ACO2 CDC42 PDXP PCMT1 DLD HSPA6 ALDH1A1 GSTP1 ALDH2 AKR1B1 ACLY AHNAK2 ALB HSPA1L HK1 HSPA5 MAP1B HSPA8 PRDX1 GOT1 PRDX4 FSCN1 TNC
